Source: Rummagene, which extracts columns of genes from supplementary tables. Genes are given as human symbols even where the study used another organism, and not in the table's order.

Genes (6): ERBB2 AURKA CD274 BCL2 CDK7 CDK2
Column: mmc1.docx-3-Target

Paper: PMC13712291
